Source: Rummagene, which extracts columns of genes from supplementary tables. Genes are given as human symbols even where the study used another organism, and not in the table's order.

Genes (43): ACY1 AGRN AHCY ALDOA ALDOC CFL1 CST1 ENO1 ESD FABP5 GLO1 GSTP1 HPRT1 IDH1 LCN2 LDHB LGALS4 LMAN2 MDH1 PAFAH1B2 PARK7 PGAM1 PGK1 PGLS PPA1 PPIA PRDX1 PRDX2 PRDX6 PSMA2 PSMA4 PSME1 PSPH SDCBP SDHB SERPINB1 SERPINB5 SERPINB6 TALDO1 TF TPI1 UBE2K UBE2V1
Column: 1471-2407-10-70-S2.XLS-all_MALDI_identified_AG-Unnamed_2
Caption: h. Proteins were stained with an MS compatible silver staining procedure according to Blum [**2**]  Additional file 2Antigens identified by MALDI. Table of calibrants and table of all identified antigens by MALDI including antigens given in table 2 and 3  Click here for file

Genes (7): AGRN LGALS4 PAFAH1B2 PGLS SDHB TF UBE2V1
Column: 1471-2407-10-70-S2.XLS-MSMS_Data_Maldi-Unnamed_2

Genes (13): ACY1 AGRN ALDOC GLO1 GSTP1 KLK6 LMAN2 PGAM1 RAD23B SDCBP SERPINB1 TALDO1 UBE2K
Column: 1471-2407-10-70.nxml--Gene_symbol
Caption: MS/MS using the MALDI-TOF/TOF instrument. The obtained data were assigned with the SEQUEST™ algorithm [**3**]  Antigens more frequently reactive with CRC patient seraPSMA1,KLK6PGAM1LMAN2RAD23B *1SDCBPAGRNSERPINB1ACY1Glod4 *1(C17orf25)HIP2GSTP1TALDO1RANBD1ALDOCGLO1

Paper: PMC2837015
